Paper: PMC12163490
Gene lists read by software from the paper's tables and supplementary files (Rummagene). Names were converted to human gene symbols, whatever the organism studied; row order is not kept.

Column: main.nxml-Table_2-Gene
Genes (89): EGFR, CDK7, MDM2, PDGFRA, AURKC, VEGFD, CDK2, ESR2, PARP2, RHOA, GAPDH, GRB2, IGF1, PLK2, PGR, NRAS, MTOR, CDK8, BCL2, HDAC4, HDAC7, HDAC2, ACTB, TXNRD1, ERBB3, TNKS, NTN3, RPLP0, IGF1R, AKT2, PTGS2, HDAC1, PARP4, CDK5, GSTP1, PLK4, FLT1, PARP1, IRF5, AKT1, HDAC6, IGF2, HDAC11, HPRT1, CDK1, CDC25A, PLK1, KIT, MDM4, HSP90B1, PRKCB, B2M, CTSB, HSP90AA1, PDGFRB, ESR1, TP53, CTSS, RHOB, HDAC8, CDK9, KDR, TOP2A, PIK3CA, PIK3C2A, PIK3C3, AURKB, CDK4, ERBB2, ATF2, FLT4, AURKA, ERBB4, PLK3, PRKCA, BIRC5, ABCC1, CTSL, PRKCD, CTSD, PRKCE, HRAS, TOP2B, HDAC3, HIF1A, TXN, KRAS, TERT, NFKB1
